Source: Rummagene, which extracts columns of genes from supplementary tables. Genes are given as human symbols even where the study used another organism, and not in the table's order.

Genes (17): PSMD2, ZFAT, NOLC1, DDIAS, UBE4A, ABI2, MKNK2, SSBP3, ZNF658, SEPHS1, INHA, SYNE1, ACSL4, CTSB, TIPARP, ATRX, PRIMPOL
Column: fmed-08-741803.nxml--Unnamed_1; fmed-08-741803.nxml--Unnamed_2
Caption: levels in the Controls, the expression of 1,049 lncRNAs differed (|fold-change| ≥2, p-value < 0.0**5**)  The ten most upregulated and ten most downregulated mRNAsINHAAL365205.1ZNF658ACSL4SEPHS1CTSBNOLC1UBE4APSMD2MKNK2TUBBP1TIPARPSYNE1ZFATPRIMPOLABI2SSBP3ATRXDDIAS

Paper: PMC8645594
